Source: Rummagene, which extracts columns of genes from supplementary tables. Genes are given as human symbols even where the study used another organism, and not in the table's order.

Genes (5): CLN8 COQ2 DNAH11 LDLR MAGI2
Column: v1.xml-Table_1-Symbol

Genes (31): ACE AGTR1 AMPD1 APTX AQP4 ATP2A1 ATP2A2 ATP2A3 ATP2B1 ATP2B2 ATP2B3 ATP2B4 ATP2C1 ATP2C2 CAV3 COQ2 CPT1A CPT1B CPT2 DMD DMPK GAA HTR3B HTR7 NOS3 PYGM RMDN1 RYR1 RYR2 RYR3 SLCO1B1
Column: v1.xml-Table_2-Symbol

Paper: PMC4987540
